Gene lists read by software from the paper's tables and supplementary files (Rummagene). Names were converted to human gene symbols, whatever the organism studied; row order is not kept.

Genes (20): CDA, AADAC, DPEP1, CES1, CES2, ABHD10, PON1, SAMHD1, CTSA, BCHE, CMBL, ESD, ADA, APEH, LDAH, PON3, SIAE, DPP4, BPHL, FAAH
Column: mmc2.docx-0-Gene_code

Genes (378): AMDHD1, FAH, CTSC, PGAM5, DNASE2, PTPN11, LIPA, HEXB, ARSA, DPP3, ABHD16A, PON1, CPQ, PTPN23, NRAS, XRN2, MYORG, DDX17, AGA, SND1, CPM, LCT, CDA, PTRH2, EPHX2, DUSP23, AHCYL1, REXO2, PLPP6, BST1, CTSB, CPPED1, TOR1B, PNKD, PNPLA6, PON3, ERAP1, MGLL, DDAH1, PLG, APEH, ACP1, XPNPEP2, ADAM10, MINPP1, PRORP, PGLYRP2, PON2, DDX3Y, BCHE, LPIN2, NEU1, DCTPP1, USP47, SMPD4, IMPA1, CASP1, NAAA, GPN1, USP5, HEXA, GGT1, GBA3, HDDC3, FOLH1, PTPN18, HPN, NTPCR, NT5E, DUSP3, ACOT9, PTPN1, ACY3, CTSH, ARSB, ACOT1, IAH1, ERMP1, BPNT1, CTSL, DICER1, ARSL, GCH1, MACROD1, NPEPPS, PDE12, DPP4, RIDA, ENPEP, SIAE, ACP6, XPNPEP1, SGSH, DDX5, PARK7, CES3, PRCP, PREP, NCEH1, PLBD2, ENPP4, CPD, DCPS, PFKFB1, MMP8, ENOPH1, PDE3B, LIPC, DNPEP, CASP14, PPP1CC, HDAC1, PPM1A, GNS, MASP1, NIT2, NUDT5, LONP1, OMA1, ERAP2, ENDOG, PDXP, NUDT4, CTSA, BLMH, PLCB3, FUCA2, PAFAH1B2, OPLAH, GLB1, ABHD6, SPG7, PPP2CA, AMDHD2, ADAR, RIGI, PTPN6, OTULIN, ZMPSTE24, HTRA2, ABHD2, EPHX1, FEN1, FHIT, NRDC, LYPLAL1, NUDT2, HDAC6, G6PC1, CES1, DDX21, SGPP1, NT5DC1, PTP4A1, ASPG, TMEM86B, HAGH, ACOT12, MAN1B1, NUDT7, BKGD, CTSD, GGH, LYPLA2, PAFAH1B3, GPLD1, LYPLA1, PPM1F, NUDT9, PLBD1, ACOT4, PPP3CA, DDX3X, CASP4, HTRA1, ARSD, PTRHD1, LGMN, PLCB2, DDX6, SAMHD1, METAP1, DDX39B, PLCD1, SACM1L, SSU72, MAN2B2, DTD1, MBLAC2, NUDT12, YME1L1, DUT, ESD, DUSP9, PPM1G, ACOT13, SCPEP1, KLKB1, MASP2, NIT1, NT5C2, PPP5C, BTD, EPHX3, STS, MAN2A1, BPHL, ASPA, USP24, PPT1, PPA1, AGMAT, XPNPEP3, UCHL3, PLA2G2A, FUCA1, FAHD1, ALPL, PNKP, AHCY, LDAH, DPP7, PAFAH2, DPYS, DOLPP1, CES2, CPVL, FBP2, AMPD2, SMPD1, PIP4P1, PGLS, PGPEP1, RBBP9, UCHL5, DDX1, NPEPL1, ACY1, DDX42, ARG1, PPP2CB, PLD3, THOP1, RGN, MIPEP, FBP1, DDX27, PLCH1, GUSB, SKIC2, NAGA, LTA4H, PDF, IMPA2, DPP9, LHPP, GBA2, MMP9, DDAH2, ATG4B, LACTB, ABHD3, PLCG2, USP15, DDX18, DDX19A, OTUB1, METAP2, DDX46, CD38, NUDT3, HIBCH, PPP1R8, ENPP1, ABHD10, GLS2, DCTD, OVCA2, BPNT2, CNDP2, PTER, ADPRS, ADA, TPP1, USP10, SEC11A, TATDN1, CPB2, PPP1CA, INPP5K, PPM1B, LONP2, GGT7, UFSP2, USP34, PNPLA7, PTRH1, LAP3, PEPD, TYSND1, MOV10, CASP8, CAPN5, CTSG, PTPRC, PPA2, USP9X, AADAC, HDAC2, LYZ, UPB1, ELAC2, ENDOD1, DIS3, PPP1CB, TPP2, NT5C, ITPA, ELANE, PM20D2, GDA, SEC11C, CLPB, PGP, DDX39A, CTSS, KYNU, ACOT2, LACTB2, ASAH1, RNPEP, PHPT1, GBA1, DDX24, ACOT8, PUDP, MAN2B1, PPP4C, ENTPD5, ACP2, PRUNE1, CTSZ, CASP3, AFMID, MOGS, TIGAR, GAA, SPPL2A, PPME1, ACYP2, ANPEP, VNN1, CLPP, USP14, PLPP3, GGT5, PTPRF, PITRM1, FAAH, DNPH1, PMPCB, CMBL, ASMTL, NT5C3A, USP7, PSPH, GANAB, CPA3, GALNS, ABHD12, CNP, PTP4A3, NAGLU, CASP6, TOR1A, ACOT7, LNPEP, DDX23
Column: mmc2.docx-3-Protein_name

Genes (239): LYPLA2, BKGD, SND1, GAA, USP5, PPA1, ENTPD5, DCPS, BPNT1, EPHX2, LONP2, NUDT9, MMP9, AGMAT, OVCA2, VNN1, FUCA1, CTSZ, XPNPEP2, PUDP, BLMH, PAFAH1B3, MGLL, USP14, METAP1, ENOPH1, ARSL, CTSB, GGT5, GANAB, ACP2, EPHX3, GUSB, SACM1L, BPHL, PAFAH1B2, KYNU, LYPLA1, ACY1, PGLYRP2, CLPP, ASPG, PTPN11, ABHD6, DPP7, NIT2, PTRH2, PITRM1, ACOT12, DDAH1, AADAC, AHCYL1, HPN, LDAH, TPP1, PLPP6, PREP, DPP3, UPB1, GNS, PMPCB, ARSA, FBP2, RGN, IAH1, PPP3CA, ENDOG, HEXB, CTSH, ZMPSTE24, ARG1, PEPD, PON2, CES2, HDDC3, CASP3, XPNPEP3, UFSP2, AHCY, ADPRS, PHPT1, UCHL3, GGH, CDA, AFMID, ACP1, LACTB2, CTSL, DDX27, CTSC, PGP, PAFAH2, NUDT4, PPME1, DPP9, MAN2A1, DDX6, ANPEP, PDE12, NUDT2, PGPEP1, THOP1, RBBP9, ARSD, NRDC, NPEPPS, MOGS, CTSS, REXO2, UCHL5, YME1L1, PPT1, PNKD, IMPA1, LIPA, MACROD1, CPVL, CNDP2, GLS2, DPYS, NAGA, CTSD, XPNPEP1, DNASE2, CPQ, PON1, CPPED1, USP7, EPHX1, FAHD1, PTER, PLA2G2A, DDX1, AGA, DPP4, DNPEP, ABHD10, PFKFB1, LONP1, ASMTL, DDAH2, ACYP2, HTRA2, ACOT1, PPP2CA, MINPP1, MOV10, NRAS, CTSG, DUSP23, ASAH1, PPP1CA, DDX21, PON3, DNPH1, CASP6, CES1, DDX39B, ACY3, TPP2, OTUB1, NAAA, DUSP3, RNPEP, SCPEP1, DCTD, ACOT13, HEXA, NT5C, DDX5, NUDT3, ITPA, PGLS, PGAM5, HAGH, G6PC1, PPM1A, LTA4H, FHIT, TATDN1, LYPLAL1, SIAE, HIBCH, CNP, SSU72, USP10, OPLAH, ERAP1, AMDHD2, LACTB, PLCH1, PPP1CB, DUT, DDX3X, CTSA, SAMHD1, CLPB, CMBL, NTPCR, RIDA, PPP4C, PSPH, NUDT5, PLG, NEU1, FEN1, GBA3, ELANE, PTRHD1, PDXP, LHPP, PARK7, GLB1, GGT1, ENPP1, NIT1, DDX19A, AMDHD1, ACOT9, GDA, SEC11A, FBP1, HDAC6, DDX17, PDF, LAP3, PPP5C, PLD3, PPA2, GCH1, METAP2, APEH, PTPN6, AMPD2, SEC11C, ABHD16A, LYZ, ESD, FAH
Column: mmc2.docx-4-Hydrolase; mmc2.docx-5-Protein

Genes (30): AADAC, PON3, CTSB, GDA, CTSA, CES2, CES1, PON1, CMBL, DPP4, ESD, EPHX2, NIT2, DCTD, LDAH, SIAE, EPHX1, NIT1, GGH, ABHD10, CDA, APEH, BPHL, ALPL, EPHX3, BLMH, UPB1, PON2, GUSB, SAMHD1
Column: mmc2.docx-6-Protein

Paper: PMC13792179
